Source: Rummagene, which extracts columns of genes from supplementary tables. Genes are given as human symbols even where the study used another organism, and not in the table's order.

Genes (18): GJB6, NDUFB9, COL11A2, SOX2, POU3F4, OTOG, TBX1, SIX1, LOXHD1, CHRNA9, TMC1, CASP3, CEACAM16, USH1C, OTOS, HEXA, MYO3A, GJB2
Column: 1471-2164-14-916.pdf-9-Gene_symbol

Paper: PMC3879654
